Paper: PMC6923394
Source: Rummagene, which extracts columns of genes from supplementary tables. Genes are given as human symbols even where the study used another organism, and not in the table's order.

Column: 41598_2019_55982_MOESM4_ESM.xlsx-statistics-Unnamed_1
Caption: Supplementary Information4
Genes (14): BBC3, CCNG1, CDKN1A, DDB2, GADD45A, IFI30, KCNN4, MDM2, MYC, PCNA, PTPRO, RRM2B, SESN1, TCF4

Column: 41598_2019_55982_MOESM1_ESM.xlsx-Microarray_gene_expression-Unnamed_1
Caption: these side-by-side between the two species (Fig. 1, annotated tables shown in Supplementary Table **S1**)  Supplementary Information
Genes (178): ABLIM1, ACOT2, ADORA2B, AKR1B1, ANP32E, ANXA3, ANXA4, AQP3, AQP9, ASB2, ASNS, AXIN2, BACH2, BANK1, BAX, BBC3, BCL11A, BCL11B, BCL7A, BIRC3, BTLA, BTRC, CAMK4, CARD11, CBLB, CCNB2, CCNG1, CCR6, CD2, CD3D, CD3G, CD5, CD6, CD69, CD72, CD79B, CD8A, CD8B, CD96, CDC25B, CDCA7, CDKN1A, CDR2, CHD6, CHTF18, CNR2, CPNE5, CX3CR1, CXCL16, CYFIP2, DDX46, DHRS13, DKC1, DTX1, DUSP2, EEIG1, EI24, ETS1, EVL, FADS1, FAM20C, FAS, FBL, FCRL1, FEN1, GAMT, GINS3, GLCCI1, GPR18, GRAP, HINT3, HIP1R, IDI1, IER5L, IFITM3, IL7R, ILF3, ITGB7, ITK, ITPR1, ITPR3, JAKMIP1, LAMP2, LAPTM5, LBH, LCK, LEF1, LRG1, LRP1, LRRC25, LTBP2, LTBR, LY9, MACF1, MAD2L1, MAFB, MATK, MCM3, MCM6, MCOLN2, MDM2, MLLT6, MLXIPL, MSH2, MSI1, MTA3, MYB, MYBBP1A, MYC, NIBAN3, NOC3L, NPM1, P2RY2, PAFAH1B3, PAPSS2, PARP1, PARP2, PCNT, PFAS, PHLDA3, PLEKHA1, PLK2, PLK3, PLSCR1, POLR1E, POLR3B, POLR3E, POU2AF1, PPP3CC, PRIM1, PTP4A1, PTPRCAP, RASGRP1, RDM1, REEP3, REPS2, RGS12, RHOC, RNF141, RNF157, RPS27L, RRAS2, SAC3D1, SCARB2, SCML4, SIDT1, SKAP1, SLAIN1, SLC31A2, SLC38A1, SLPI, SNX21, SNX25, ST8SIA1, STARD4, STRBP, TCF4, TCN2, TCOF1, TIMELESS, TIMP2, TM7SF3, TMEM140, TMEM59, TMEM68, TP53I11, TRAF5, TRIB1, TRIB2, TRIM59, TRIP6, TTC3, WDR3, WDR89, ZFP1, ZMAT3, ZMYND11, ZNF467

Column: 41598_2019_55982_MOESM1_ESM.xlsx-Microarray_gene_expression-Unnamed_17
Caption: these side-by-side between the two species (Fig. 1, annotated tables shown in Supplementary Table **S1**)  Supplementary Information
Genes (73): ABHD14A, ACOT1, ADARB1, AGMAT, AKAP1, ALDH6A1, APOBEC3B, BCKDHB, BDH2, BIVM, CD55, CD81, CEP55, CLYBL, CMTM8, DDB2, DLG3, DOK3, FGD4, FKBP11, FZR1, GADD45A, GALM, GNPNAT1, GOT2, H2BC17, H2BC5, IFI30, IL11RA, IL4I1, KCNN4, KLRB1, LIG1, LIMK1, LMNB2, LPIN1, LRRK2, LYNX1, MAGED1, MIPEP, MPI, MTHFD1, MTSS1, NDRG2, NIPSNAP1, NLRC4, NR4A1, OCIAD2, OTUD3, OXNAD1, PCNA, PLEKHA7, PPA1, PPM1K, PPP1R15A, PTPRO, RORA, RRM2B, SERPINB1, SESN1, SFXN1, SFXN2, SKIL, SLC22A4, SLC39A14, SLFN13, SOCS2, THEM4, TMEM97, TSPAN18, TTC16, YIPF4, ZBP1

Column: 41598_2019_55982_MOESM1_ESM.xlsx-IPA_results-IPA_upstream_transcriptional_regulators_and_z-score_in_two_species
Caption: these side-by-side between the two species (Fig. 1, annotated tables shown in Supplementary Table **S1**)  Supplementary Information
Genes (12): BRCA1, CEBPB, CREB1, FOS, KLF3, MYC, NFKBIA, SREBF1, STAT4, TP53, TP73, ZBTB16
